Paper: PMC6446999
Gene lists read by software from the paper's tables and supplementary files (Rummagene). Names were converted to human gene symbols, whatever the organism studied; row order is not kept.

Column: rbz005.nxml--Target
Caption: gene glyceraldehyde-3-phosphate dehydrogenase (GAPDH). Sequences of the primers and probes used are listed in **Table 1**  Primers utilized for qRT-PCR amplificationGAPDHCOL1A2COL2A1COL10A1AGGSOX9
Genes (5): COL10A1, COL1A2, COL2A1, GAPDH, SOX9
